Gene lists read by software from the paper's tables and supplementary files (Rummagene). Names were converted to human gene symbols, whatever the organism studied; row order is not kept.

Genes (16): ATM, BLM, BRCA1, BRCA2, CDH1, CHEK2, MEN1, MLH1, MRE11, MSH2, MSH6, MUTYH, NBN, PALB2, PMS2, TP53
Column: cm-91-157.nxml--High_penetrance_breast_genes
Caption: 93 mutations from the multigene panel (56 pathogenic variants and 37 VUS variants) – **Table I**  Distribution of mutations in the studied groupGeneBRCA1BRCA2TP53STK 11CDH1Moderate penetrance breast genesPALB2CHEK2ATMAdditional genesBARD 1PMS2BLMMLH1MSH2MSH6NBNRAD 50Rad51CMUTYHMEN1MRE11A

Paper: PMC5958980
